Paper: PMC5762377
Gene lists read by software from the paper's tables and supplementary files (Rummagene). Names were converted to human gene symbols, whatever the organism studied; row order is not kept.

Column: oncotarget-08-112036.nxml--Gene
Caption: paediatric samples with 90 known genetic abnormalities (30 alterations in 13 cell lines and **6**)  Known variants in paediatric FFPE (n=14) and FF (n=14) samples were compared against other platforms such as RNA seq, 450k array, Sanger Sequencing and FISHDDX3XPTCH1TP53MYCNCTNNB1H3F3ASMARCA4BRAFALKHIST1H3BAKT1ACVR1PIK3CAMLL2chr 9q - (PTCH1, TSC1)chr 10- (PTEN, SUFU, FGFR2)chr 6- (HIST1H3B, HIST1H3C, ROS1, ARID1B)chr 9- (CDKN2A/B, PTHC1, TSC1)chr12- (MLL2, CDK4)ATM LOHchr 3p- (CTNNB1, STED2)chr17- (TP53, NF1, HER2, PPM1D)chr17p- (NF1, TP53)Total
Genes (14): ALK, APC, ATM, CDK4, CHEK2, FGFR4, KRAS, MAP2K1, MYCN, NF1, NRAS, RB1, SMARCA4, TP53

Column: oncotarget-08-112036.nxml--Genes_with_alterations_detected_by_other_methodologies
Genes (13): ACVR1, AKT1, ALK, BRAF, CTNNB1, DDX3X, H3-3A, H3C2, MYCN, PIK3CA, PTCH1, SMARCA4, TP53

Column: oncotarget-08-112036-s003.xlsx-A_Total_background_variants-Gene
Caption: of four Horizon cell blends previously characterized by NGS and droplet digital PCR (ddPCR) (**Supplementary Table 2A and 2B**)
Genes (56): ACVR1, AKT1, ALK, AMER1, APC, ARID1A, ARID1B, ASXL1, ATM, ATRX, BARD1, BCOR, BRAF, CDK4, CDK6, CDKN2A, CHEK2, CPM, CTNNB1, DDR2, DDX3X, DICER1, EGFR, FBXW7, FGFR1, FGFR2, FGFR3, FGFR4, FIP1L1, H3C2, H3C3, HRAS, IDH1, KIT, KRAS, MAP2K1, MAP2K2, MDM2, MYCN, MYOD1, NF1, PDGFRA, PHOX2B, PIK3CA, PIK3R1, PPM1D, PTCH1, PTPN11, PTPRD, SETD2, SMARCA4, SMARCB1, TP53, TSC1, WT1, ZHX2

Column: oncotarget-08-112036-s003.xlsx-B_Total_cancer_specfic_variants-Gene
Caption: of four Horizon cell blends previously characterized by NGS and droplet digital PCR (ddPCR) (**Supplementary Table 2A and 2B**)
Genes (17): ALK, APC, ARID1A, BRAF, CTNNB1, EGFR, FBXW7, FGFR1, FGFR2, IDH1, KIT, KRAS, MAP2K1, NF1, NRAS, PDGFRA, PIK3CA

Column: oncotarget-08-112036-s002.xlsx-A_Genes_Selection_Criteria-Gene
Caption: reported, molecules targeting these genes and clinical trials available for children with solid tumours (**Supplementary Table 1A**)
Genes (74): ACVR1, AKT1, ALK, AMER1, APC, ARID1A, ARID1B, ASXL1, ATM, ATRX, BARD1, BCOR, BRAF, CDK4, CDK6, CDKN2A, CDKN2B, CFL1, CHEK2, CTNNB1, DDX3X, DICER1, EGFR, ERBB2, ERG, ETV6, EWSR1, FBXW7, FGFR1, FGFR2, FGFR3, FGFR4, FUS, H3-3A, H3C2, H3C3, HRAS, IDH1, IL3, IL6, KIT, KMT2D, KRAS, LMO1, MAP2K1, MAP2K2, MDM2, MYCN, MYOD1, NCOA2, NF1, NRAS, PAX3, PAX7, PDGFRA, PHOX2B, PIK3CA, PIK3R1, PPM1D, PTCH1, PTEN, PTPN11, PTPRD, RB1, SETD2, SMARCA4, SMARCB1, SS18, SUFU, TENM3, TP53, TSC1, WT1, ZHX2

Column: oncotarget-08-112036-s010.xlsx-Clinical_samples_known_observed-Gene
Caption: the variants interrogated by the panel were successfully detected (Tables 5 and 6 and **Supplementary Table 9**)
Genes (21): ACVR1, AKT1, ALK, APC, ATM, BRAF, CDK4, CHEK2, CTNNB1, DDX3X, FGFR4, H3C2, KRAS, MAP2K1, MYCN, NF1, NRAS, PTCH1, RB1, SMARCA4, TP53
